Paper: PMC10706566
Source: Rummagene, which extracts columns of genes from supplementary tables. Genes are given as human symbols even where the study used another organism, and not in the table's order.

Column: ijms-24-16758.nxml--KEGG_Pathway_Proteoglycans_in_Cancer_hsa05205; ijms-24-16758.nxml--Unnamed_1
Caption: genes of miR-877-5p that are involved in pathways related to cancer using Diana miRPath (**Table 2**)  DIANA miRPath v3 validated target genes of miR-877-5p that are included in KEGG pathways related to cancerGene Ensembl IDENSG00000141736ENSG00000150093ENSG00000133703ENSG00000160293ENSG00000105221ENSG00000167244ENSG00000100234ENSG00000136238ENSG00000138685ENSG00000026103ENSG00000109458ENSG00000140992ENSG00000123104ENSG00000108443ENSG00000105855ENSG00000142173ENSG00000135862ENSG00000041982ENSG00000187498ENSG00000106299ENSG00000128340ENSG00000087095
Genes (22): NLK, ERBB2, TNC, KRAS, COL4A1, RAC2, COL6A2, GAB1, VAV2, TIMP3, ITPR2, FAS, ITGB1, LAMC1, FGF2, ITGB8, PDPK1, IGF2, RPS6KB1, RAC1, AKT2, WASL
